Paper: PMC13720010
Source: Rummagene, which extracts columns of genes from supplementary tables. Genes are given as human symbols even where the study used another organism, and not in the table's order.

Column: 41419_2026_9306_MOESM3_ESM.xlsx-Supplementary_Table_2-Supplementary_Table_2
Genes (2375): AADAC, AAMDC, AASDHPPT, ABCA5, ABCB1, ABCB6, ABCC5, ABCD1, ABCE1, ABCF3, ABCG1, ABHD14A, ABHD14B, ABHD16A, ABHD5, ABHD6, ABI2, ABO, ABR, ABRAXAS1, ABRAXAS2, ABTB3, ACAA2, ACAD11, ACAP3, ACAT1, ACAT2, ACBD4, ACKR4, ACMSD, ACO1, ACO2, ACOT11, ACOT2, ACSBG1, ACSL4, ACSM3, ACSS2, ACSS3, ACTA2, ACTN4, ACTR10, ACTR3B, ACY1, ADA2, ADAM19, ADAM20, ADAMTS8, ADAMTSL1, ADAMTSL2, ADARB1, ADCY2, ADGRA3, ADGRB2, ADGRF4, ADGRG6, ADGRL4, ADGRV1, ADH1B, ADIPOR2, ADPRM, ADRM1, AFG3L2, AGAP5, AGAP9, AGFG2, AGK, AGMAT, AGPAT1, AGRP, AHCY, AHI1, AIDA, AIFM1, AIFM2, AK2, AK7, AKAP19, AKAP3, AKNA, AKR1B1, AKR7A3, ALAD, ALDH1B1, ALDH1L1, ALDH2, ALDH3A2, ALDH3B1, ALDH4A1, ALDH6A1, ALDH9A1, ALDOC, ALG1, ALG1L2, ALG3, ALMS1, ALPK1, ALPK3, ALPL, AMACR, AMDHD1, AMIGO2, AMIGO3, AMOT, AMY1B, ANGPTL1, ANGPTL3, ANK3, ANKHD1, ANKRD13A, ANKRD26, ANKRD30BL, ANKRD36, ANKRD36C, ANKRD39, ANKS1B, ANKS6, AP1S2, AP2M1, AP4B1, APBB1IP, APC, APCDD1, API5, APLN, APLNR, APOBEC2, APOBEC3C, APOC2, APPL1, AQP11, AR, ARAP2, ARF3, ARGFX, ARGLU1, ARHGAP10, ARHGAP15, ARHGAP19, ARHGAP25, ARHGAP26, ARHGAP30, ARHGAP45, ARHGEF10L, ARHGEF26, ARHGEF39, ARL4A, ARL6IP1, ARL6IP4, ARL8B, ARMCX2, ARMCX3, ARMCX5, ARMCX6, ARMH4, ARPC4, ARPIN-AP3S2, ARRDC2, ARRDC4, ARSI, AS3MT, ASAH2, ASAH2B, ASB14, ASB3, ASF1A, ASL, ASMTL, ASPHD1, ASPN, ASRGL1, ASTN1, ASXL1, ATAD2B, ATAT1, ATF5, ATF7IP2, ATP10A, ATP1A1, ATP1B2, ATP4A, ATP5F1B, ATP5PD, ATP5PO, ATP6V0C, ATP6V1C2, ATP6V1D, ATP8B1, ATP8B4, AVEN, AVPR1A, AZI2, B3GALNT1, B3GNT9, B4GALT3, B4GALT6, BAALC, BABAM1, BABAM2, BACC1, BAIAP2L1, BAK1, BANF1, BBS10, BCAN, BCAS4, BCDIN3D, BCHE, BCKDHA, BCL11B, BCL2, BCL2L15, BDKRB2, BET1, BEX3, BHMT2, BICC1, BICDL2, BIN2, BIRC3, BKGD, BLOC1S1, BLOC1S5, BLOC1S6, BMP4, BMP8B, BNC2, BNIP3, BOLA2B, BORCS7, BPHL, BPNT1, BRCA2, BRCC3, BRD1, BRD3, BRD7, BRI3, BRINP2, BTBD1, BTG2, BTN3A2, BZW1, C15orf40, C18orf32, C1D, C1QB, C1QTNF5, C21orf91, C3AR1, C4orf46, C5, C5orf34, C8orf82, CA13, CAB39L, CABP7, CABYR, CACHD1, CACNA1H, CACNA1I, CACNB4, CACNG2, CACNG8, CADM1, CALCRL, CALM2, CALM3, CAMK2D, CAMK2N1, CAMK2N2, CAMSAP3, CAPS, CARD11, CARD14, CARD8, CARHSP1, CARNMT1, CASKIN1, CASP2, CAST, CATSPER2, CBARP, CBLN4, CBR1, CC2D2B, CCDC14, CCDC141, CCDC152, CCDC170, CCDC25, CCDC43, CCDC47, CCDC69, CCDC85C, CCDC93, CCN5, CCNB3, CCNDBP1, CCNG1, CCNH, CCNL2, CCPG1, CCT5, CCZ1, CD151, CD160, CD200R1, CD300A, CD320, CD4, CD96, CDC14B, CDC25B, CDC40, CDH13, CDH4, CDK11A, CDK2, CDK20, CDKN2B, CDO1, CDRT4, CEACAM1, CEACAM3, CEBPD, CEBPZOS, CELF2, CENPC, CEP128, CEP135, CEP15, CEP192, CEP295, CEP43, CEP44, CEP57, CEP78, CERS2, CERS4, CES2, CFAP20DC, CFAP298, CFAP410, CFAP418, CFL1, CHAC2, CHAD, CHCHD2, CHERP, CHID1, CHM, CHMP4A, CHMP4C, CHN2, CHORDC1, CHRNA2, CHST15, CHST4, CHURC1, CIB1, CIDEB, CIMIP2B, CISD2, CKMT2, CKS2, CLCC1, CLCN5, CLDN1, CLDN12, CLDN20, CLEC18A, CLEC4M, CLHC1, CLK1, CLK4, CLN5, CLOCK, CLPTM1, CLTB, CLTC, CMAS, CMC1, CMSS1, CMTR2, CNFN, CNIH3, CNNM3, CNPY2, CNR1, CNST, CNTN1, COA4, COG3, COL14A1, COL18A1, COL21A1, COL25A1, COL27A1, COL4A5, COL5A1, COL6A6, COMMD3, COQ10A, CORO7-PAM16, COX14, COX15, COX6A1, COX8A, CPED1, CPLANE1, CPNE3, CPNE8, CPT2, CRACR2B, CRCP, CREB1, CRHBP, CRYBG1, CSF1R, CSF3R, CSGALNACT2, CSKMT, CSMD2, CSNK1D, CSNK2B, CSPG5, CSRNP2, CSRP2, CTBS, CTC1, CTDSPL, CTNNA2, CTPS1, CTSC, CTSD, CTSS, CTSZ, CXCL17, CXXC4, CYB561A3, CYB561D2, CYB5A, CYB5R2, CYB5R5, CYBRD1, CYC1, CYCS, CYLD, CYP11A1, CYP11B1, CYP17A1, CYP19A1, CYP1B1, CYP21A2, CYP26B1, CYP2A7, CYP2U1, CYP39A1, CYP4F12, CYP51A1, CYSLTR2, CYYR1, DAPK1, DAPL1, DCAF10, DCAF11, DCAF12, DCAF17, DCBLD2, DCC, DCDC2, DCN, DCTN6, DDAH1, DDHD1, DDIT3, DDRGK1, DDT, DDX17, DDX19A, DDX19B, DDX39B, DDX47, DDX60, DECR1, DEDD, DENND10, DENND11, DENND3, DENND4B, DEPDC5, DERL1, DEXI, DGAT2, DGKG, DGKH, DHCR24, DHCR7, DHRS13, DHRS4, DHRS4L2, DHRS7, DHX33, DIAPH3, DIMT1, DIO2, DIPK2A, DISP2, DKC1, DLEU7, DLG2, DLG3, DLX2, DMD, DMPK, DNAH11, DNAI3, DNAJA3, DNAJB4, DNAJC12, DNAJC14, DNAJC25-GNG10, DNAJC6, DNAJC9, DNASE1, DNASE1L1, DNER, DNM1, DNM1L, DOCK10, DOCK11, DOCK2, DOCK4, DOCK8, DPH1, DPM1, DPM2, DRC3, DRD1, DSEL, DTD2, DTX3, DUSP28, DVL3, DYNC1LI2, DYNLT3, DZIP1, DZIP1L, EAF1, EAF2, EBF1, EBI3, EBP, ECE1, ECH1, ECHDC2, ECI2, ECSIT, EDNRB, EEF1A1, EEF1AKMT2, EEF1AKMT3, EEF1E1, EEF1G, EFCAB11, EFCAB14, EFHC1, EFNA4, EGFR, EGLN2, EHBP1L1, EHHADH, EI24, EID3, EIF1, EIF2S2, EIF3C, EIF4A2, EIF4B, EIF4E3, EIF4EBP1, EIF4G1, EIF5A, EIF6, ELMO1, ELN, ELOVL6, EMC1, EMC6, EMCN, EMID1, EML5, ENO1, ENO2, ENOX1, ENPP1, ENPP3, ENPP4, ENPP5, ENTPD1, ENTPD7, EPB41L2, EPB41L3, EPB41L4B, EPB41L5, EPCIP, EPDR1, EPHB3, EPHX1, EPHX2, EPOR, EPSTI1, ERCC2, ERCC6, ERG28, ERLEC1, ERMP1, ERO1B, ERV3-1, ETFA, ETFB, ETNPPL, ETV4, EVL, EXD2, EXO5, EXOSC3, EXOSC5, EXOSC7, EYS, EZR, F11R, FAAP100, FADS1, FADS2, FADS6, FAM111A, FAM133B, FAM135B, FAM149A, FAM149B1, FAM171A1, FAM177B, FAM184A, FAM186B, FAM199X, FAM221A, FAM222A, FAM227B, FAM229B, FAM3C, FAM47E, FAM53C, FAM76A, FAM78A, FANCL, FANCM, FASN, FASTKD4, FAT1, FBLIM1, FBLL1, FBLN5, FBLN7, FBN2, FBXL12, FBXO10, FBXO31, FCGR1A, FCGR2A, FCSK, FDFT1, FDPS, FDX1, FDXACB1, FEN1, FERMT1, FEZF2, FGD1, FGD2, FGD4, FGD6, FGF1, FGF12, FGF9, FGFBP3, FGFR2, FGFR4, FGFRL1, FH, FHL1, FHL5, FHOD3, FIBCD1, FIGN, FIGNL1, FKBP14, FKBP1A, FKBP1C, FKBP4, FKBP5, FLCN, FLI1, FLNB, FLRT2, FLRT3, FLT1, FLYWCH2, FMC1-LUC7L2, FMN1, FMN2, FMO1, FMO5, FNBP4, FNDC9, FNIP1, FNTB, FOS, FOXF2, FOXI3, FOXN2, FOXO4, FOXP4, FPGT, FRAS1, FRMD4B, FRMD5, FRMD6, FSBP, FSD2, FST, FSTL3, FTH1, FUCA2, FUS, FUT8, FUZ, FXR2, FZD4, FZD9, GAB3, GABARAP, GABARAPL2, GABBR1, GABRA1, GABRE, GALK2, GALNT1, GALNT10, GALNT16, GALNT17, GALNT2, GANC, GAPT, GARNL3, GATA6, GATM, GBA1, GBP2, GBP7, GCA, GCDH, GCFC2, GCNT1, GCNT7, GCOM1, GCSH, GDF6, GEMIN7, GET4, GFER, GFRA1, GGCX, GGTA1, GHITM, GIMAP6, GINS4, GIT1, GIT2, GJA1, GJA9, GLDN, GLE1, GLIPR2, GLIS3, GLMP, GLRX, GLRX5, GLUD1, GLUL, GMIP, GML, GMPPA, GNA12, GNB4, GNB5, GNE, GNG10, GNG4, GNL3, GNPTAB, GNRH1, GNRHR, GNS, GOLGA6L4, GOLM1, GOLM2, GON7, GORAB, GOSR2, GPALPP1, GPAM, GPHRA, GPHRB, GPI, GPN2, GPR21, GPR37L1, GPRC5C, GPS2, GRAMD1C, GRAMD2B, GRAMD4, GRB10, GRIP1, GRK5, GRPEL2, GSG1L, GSPT1, GSTA1, GSTA2, GSTA3, GSTA4, GSTK1, GUF1, GUK1, GXYLT2, GYG2, GZF1, GZMA, GZMK, H2BC18, H3-3A, H3C15, H4C11, H4C16, H4C3, HAAO, HABP4, HACD4, HARS2, HAT1, HAUS2, HAUS4, HCCS, HCLS1, HCN2, HDAC11, HDAC9, HDGFL1, HDX, HEATR3, HEATR5A, HEBP1, HECA, HECTD2, HEG1, HELB, HES6, HES7, HEXA, HFE, HFM1, HGF, HHAT, HHIPL1, HIF1A, HIF3A, HIGD2A, HINFP, HLA-DMA, HLA-G, HM13, HMGB1, HMGCR, HMGCS1, HMGN2, HMOX1, HNMT, HNRNPA1L2, HNRNPA1L3, HNRNPUL2, HOOK1, HOOK3, HOPX, HOXA10, HOXB5, HOXC6, HOXC9, HOXD8, HOXD9, HP, HPGD, HPS3, HR, HS2ST1, HS3ST1, HS3ST3A1, HSD11B2, HSD17B11, HSD17B12, HSD17B7, HSD3B1, HSD3B2, HSDL2, HSP90B1, HSPA5, HSPA8, HSPA9, HSPB6, HSPBAP1, HSPD1, HSPE1, HSPE1-MOB4, HTATIP2, HTR4, HYAL1, HYCC2, HYPK, IDH3A, IDI1, IFFO2, IFIT1, IFIT2, IFIT3, IFNGR1, IFNLR1, IFRD1, IFT70A, IFT81, IGF1R, IGFBP3, IGFLR1, IGSF10, IGSF6, IGSF9B, IKZF1, IKZF2, IKZF3, IKZF4, IL1R1, IL1RAP, IL1RN, IL20RA, IL33, IL6, IL6ST, IMP3, ING5, INHA, INO80C, INPP4A, INPP4B, INPP5D, INSIG1, INTS12, INTS6L, INTU, IP6K2, IPO4, IRAK3, IRAK4, IRF5, IRF9, IRGQ, ITGA4, ITGA5, ITGAV, ITGB1, ITPK1, ITPR1, JADE3, JAK3, JAKMIP2, JAML, JAZF1, JKAMP, JMJD4, JMJD7, JMJD8, JRK, KANSL1L, KAT2B, KAT8, KBTBD2, KCND1, KCND3, KCNG2, KCNIP2, KCNIP3, KCNJ13, KCNJ8, KCNK2, KCNMB4, KCNN2, KCTD10, KCTD11, KCTD12, KCTD21, KCTD4, KDELR2, KDM5C, KDR, KGD4, KIAA0040, KIAA0825, KISS1R, KITLG, KLF15, KLF3, KLHL2, KLHL25, KLHL6, KMO, KNOP1, KNTC1, KPNA1, KPNA6, KRABD5, KRAS, KRR1, KRT18, KRTCAP2, KSR1, KTI12, KXD1, LACTB, LAIR1, LAMA5, LAMB1, LAMTOR1, LAMTOR5, LANCL1, LANCL3, LAP3, LAPTM5, LAT2, LBHD1, LBR, LCA5, LDAF1, LDB2, LDHD, LDLR, LDLRAD2, LEAP2, LENG8, LEO1, LEPROT, LGALS8, LHFPL6, LIFR, LILRB4, LIMS4, LIN7A, LINS1, LIPE, LMNB1, LMO3, LNX1, LONP1, LONRF2, LOX, LPAR1, LPCAT3, LRCH2, LRCH4, LRIF1, LRIG3, LRP4, LRRC19, LRRC2, LRRC38, LRRC49, LRRC57, LRRC8B, LRRC8C, LRRC8E, LRRN3, LRRTM1, LSS, LTC4S, LUC7L2, LUM, LURAP1L, LUZP1, LXN, LY6E, LYLDT1, LYRM9, LYSET, LYSMD1, LYST, LYVE1, MAB21L2, MAB21L3, MAFK, MAGEH1, MAK16, MAN1C1, MAP1B, MAP1LC3B, MAP2K1, MAP3K12, MAP3K15, MAP3K7CL, MAP3K9, MAP7, MAP9, MAPK6, MAPK7, MAPK8IP1, MAPK8IP3, MAPRE1, MARCKSL1, MASP1, MATCAP1, MAZ, MBD5, MBNL1, MBNL3, MBOAT2, MBP, MCFD2, MDH1, MDM4, MED7, MEF2A, MEF2C, MEIS1, MEN1, MERTK, METTL18, METTL23, METTL2A, MEX3D, MFAP4, MFHAS1, MFSD12, MGARP, MGAT4A, MGME1, MGST1, MICA, MICAL1, MICOS10, MIEN1, MIER3, MIF, MIS18BP1, MITD1, MKNK2, MKX, MLXIPL, MLYCD, MMAB, MMP24, MMS22L, MOK, MON1A, MON1B, MORN4, MOXD1, MPV17L, MPZL1, MRAP, MREG, MRNIP, MRPL19, MRPL2, MRPL33, MRPL34, MRPL36, MRPL38, MRPL39, MRPL4, MRPL40, MRPL44, MRPL46, MRPL49, MRPL53, MRPL54, MRPS11, MRPS12, MRPS16, MRPS2, MRPS25, MRPS28, MRPS9, MS4A4A, MS4A6A, MSANTD3, MSH6, MSL3, MSMO1, MT-ATP6, MT-ATP8, MT-CO1, MT-CO2, MT-CO3, MT-ND1, MT-ND2, MT-ND3, MT-ND4, MT-ND4L, MT-ND5, MT-ND6, MT1A, MTAP, MTFP1, MTFR1, MTFR1L, MTHFR, MTMR6, MTMR7, MTPN, MTRES1, MTRF1L, MTSS1, MTX1, MVD, MVK, MXD4, MXRA7, MYCBP, MYH11, MYH3, MYL12A, MYL9, MYLIP, MYO15B, MYO1B, MYSM1, MYZAP, N4BP2, N4BP2L1, NAA10, NAALAD2, NAB1, NACA2, NACAD, NAGA, NAGLU, NAGPA, NAP1L1, NAPA, NAT9, NBEA, NCKAP5L, NCOA3, NDST2, NDUFA11, NDUFA12, NDUFA9, NDUFAF2, NDUFB3, NDUFB6, NDUFC1, NDUFC2, NDUFC2-KCTD14, NDUFS1, NDUFS6, NDUFV2, NECAB1, NEDD8, NEK6, NEMP1, NEMP2, NEURL1, NEURL1B, NFASC, NFATC2IP, NFATC4, NFE2L3, NFKBIZ, NGEF, NGRN, NHEJ1, NHERF1, NHLRC4, NHSL1, NID1, NIP7, NKD1, NKD2, NKX2-3, NKX2-5, NKX6-3, NLRC3, NLRC4, NME1, NME2, NME6, NNAT, NOB1, NOMO2, NOMO3, NOP14, NOP16, NOP56, NOP9, NOS1, NOS3, NOVA1, NPC1, NPEPPS, NPHP1, NPHP3, NPIPA3, NPIPB4, NR0B1, NR0B2, NR1D2, NR1H3, NR2C1, NR3C2, NRCAM, NREP, NRF1, NRG3, NRK, NSD2, NSDHL, NSFL1C, NT5C3A, NT5DC2, NTM, NTMT1, NTN4, NUBP1, NUBP2, NUDC, NUDT13, NUDT19, NUDT3, NUDT5, NUDT7, NUP210, NUPR1, NUSAP1, NXN, NXPH1, NXPH4, NYAP1, OAS2, OAS3, OAT, OAZ3, OBI1, OBSL1, ODC1, OGFOD1, OGFR, OGT, ONECUT3, OPHN1, ORAI3, ORM1, OS9, OSBPL3, OSGEPL1, OTULIN, OTULINL, OXCT1, P2RY1, P2RY8, P3H3, P4HB, PA2G4, PABIR3, PACC1, PAG1, PAH, PAIP1, PAIP2, PAK5, PALD1, PALM, PALM2AKAP2, PALMD, PALS1, PAM16, PANX1, PAPSS2, PAQR5, PAQR7, PARM1, PARN, PARP15, PARP8, PATJ, PATL1, PBX3, PC, PCBP1, PCCB, PCDH15, PCDH18, PCGF3, PCLO, PCNX2, PCP4, PCSK1, PCSK7, PCYT1A, PCYT1B, PCYT2, PDCD6, PDE10A, PDE4C, PDE7A, PDE7B, PDE8B, PDF, PDIA3, PDIA6, PDK2, PDK3, PDK4, PDPR, PDXK, PDZRN3, PEA15, PEBP1, PEDS1, PEF1, PEG3, PELI1, PET100, PET117, PEX19, PEX3, PFDN1, PFDN6, PFKP, PGAM1, PGAM4, PGAM5, PGF, PGGHG, PGM1, PGM2, PGM3, PGRMC1, PHB1, PHB2, PHF19, PHLDB3, PHOSPHO2, PHYH, PHYHD1, PIF1, PIGC, PIGS, PIK3AP1, PIK3CG, PIK3R1, PILRB, PINK1, PINX1, PIP4P2, PIP5K1B, PITPNM3, PITRM1, PLA2G4C, PLA2R1, PLAAT5, PLAGL1, PLB1, PLBD2, PLCB1, PLCB2, PLCG2, PLCXD3, PLD5, PLEK2, PLEKHA1, PLEKHA8, PLEKHG5, PLEKHJ1, PLEKHM2, PLOD2, PLP2, PLSCR3, PLXDC2, PMF1, PNISR, PNMA3, PNO1, PNP, PNPLA2, PNPO, POGLUT3, POGZ, POLD4, POLE2, POLE4, POLR1G, POLR2J3, POM121, POMZP3, POPDC2, POR, PORCN, POTEM, POU3F2, POU3F3, POU6F1, PPA1, PPARGC1B, PPIA, PPIB, PPM1M, PPME1, PPP1R16B, PPP1R37, PPP1R3E, PPP2CA, PPP2R1A, PPP2R3C, PPP2R5D, PPP3CA, PPP4R4, PRDM15, PRDM8, PRDX2, PRDX3, PRDX4, PRDX5, PRELID1, PREPL, PREX2, PRKAA2, PRKAB1, PRKAB2, PRKAG1, PRKAR2B, PRKCA, PRKCB, PRKG1, PRKRA, PRLR, PROCR, PROK1, PROS1, PROX2, PRPF38A, PRR13, PRR4, PRRG4, PRRX1, PSAT1, PSD3, PSENEN, PSKH1, PSMA3, PSMA6, PSMC1, PSMC2, PSMD2, PSMD6, PSMD7, PSORS1C1, PTBP2, PTCH2, PTCHD4, PTGR1, PTGR2, PTGS1, PTGS2, PTP4A2, PTPMT1, PTPN14, PTPN18, PTPRC, PTPRH, PTPRJ, PTPRN2, PTRH1, PUS7L, PVR, PVRIG, PWWP3B, PXN, PYCR2, PYROXD1, QPCT, QSER1, QTMAN, RAB1B, RAB24, RAB30, RAB38, RAB4B, RAB5A, RAB5B, RAB5IF, RAB8A, RAB9B, RABEP1, RABGAP1L, RABGEF1, RABGGTB, RABL2B, RAD51D, RAG1, RAI2, RALGAPA2, RALGPS2, RAMAC, RANBP1, RANBP10, RANBP3L, RAP1A, RAP1GAP, RAP2B, RAPGEF5, RAPH1, RASA2, RASA4B, RASD1, RASGRP1, RASSF4, RASSF8, RBAK, RBM33, RBM4, RBM41, RBM5, RBM6, RBM7, RBMS3, RBP1, RBPMS2, RBX1, RCCD1, RCN1, RCN3, RCSD1, RDH10, RDH11, RDH12, RDH5, RDX, RECK, REEP5, REPIN1, REPS2, RERG, RESF1, RETREG1, RETSAT, REX1BD, REXO2, RFC3, RFESD, RFFL, RFTN2, RFX3, RGL2, RGL3, RGMB, RGN, RGP1, RGPD3, RGS1, RGS10, RGS18, RGS7, RGS7BP, RGS8, RHBDF2, RHBDL2, RHOBTB3, RHOF, RHOU, RHOXF2B, RICTOR, RIDA, RIMBP3C, RIMS2, RIOK2, RIOX2, RITA1, RMDN1, RMND1, RMP64, RNASE6, RNASEH2B, RNASEK, RND2, RNF125, RNF13, RNF138, RNF144A, RNF144B, RNF149, RNF152, RNF19A, RNF217, RNF220, RNF26, RNFT1, ROBO4, ROR2, RORB, RPA4, RPAIN, RPGR, RPGRIP1L, RPL13A, RPL15, RPL17, RPL18A, RPL27A, RPL32, RPL39, RPL41, RPL7, RPP21, RPP38, RPS26, RPS6KB1, RPS6KL1, RPS8, RPSA, RRN3, RRP12, RSRP1, RTF2, RTL10, RTN2, RUNDC3B, RUNX1, RUVBL1, RWDD3, RWDD4, S100A1, S100A10, S100PBP, S1PR1, S1PR3, SACK1A, SACK1D, SACK1G, SAMD12, SARM1, SARNP, SAT2, SATB1, SC5D, SCAI, SCAND3, SCAP, SCARA3, SCARB1, SCCPDH, SCD, SCLT1, SCN1B, SCNN1A, SCPEP1, SCRG1, SCUBE3, SDHA, SDHC, SEC14L2, SEC14L5, SEC16B, SEC61A1, SELENBP1, SELENOH, SELENOP, SELENOS, SEMA3B, SEMA3C, SEMA3D, SEMA4G, SEMA7A, SERF1A, SERF2, SERINC5, SERP2, SERPINA5, SERPINB9, SERPINE3, SERTAD2, SESN1, SESTD1, SETBP1, SETD1B, SETMAR, SEZ6, SF3A2, SF3B5, SFI1, SFMBT1, SFMBT2, SFRP1, SFXN2, SGK1, SH2B1, SH2D4A, SH3BGR, SH3BP2, SH3BP5, SH3D19, SH3RF2, SHC2, SHISA4, SHPRH, SHROOM2, SHTN1, SIAE, SIAH1, SIAH2, SIGLEC11, SIL1, SIRAL2, SIRPB2, SKOR2, SLC12A1, SLC12A2, SLC12A5, SLC13A5, SLC15A2, SLC16A7, SLC19A1, SLC1A2, SLC1A4, SLC22A23, SLC22A3, SLC22A5, SLC23A3, SLC24A3, SLC25A36, SLC26A2, SLC27A1, SLC27A3, SLC27A6, SLC2A11, SLC2A13, SLC2A14, SLC30A5, SLC31A1, SLC31A2, SLC35A4, SLC35E1, SLC35E2B, SLC35F6, SLC35G2, SLC37A2, SLC38A4, SLC39A3, SLC39A8, SLC3A2, SLC43A3, SLC44A1, SLC46A1, SLC47A1, SLC4A7, SLC50A1, SLC51A, SLC5A9, SLC6A6, SLC6A9, SLC71A1, SLC7A6OS, SLC9A9, SLC9B1, SLCO2B1, SLCO3A1, SLF2, SLFN11, SLFN12L, SLFNL1, SLX1A, SMAP2, SMCO3, SMG8, SMIM14, SMIM18, SMIM30, SMIM7, SMN1, SMN2, SMURF1, SNAI2, SNAPIN, SNCG, SNED1, SNTB1, SNX15, SOD1, SORD, SORL1, SOWAHC, SOX13, SOX18, SOX4, SOX9, SP140, SPATA12, SPATA13, SPATA31G1, SPCS2, SPECC1, SPECC1L, SPIDR, SPNS1, SPOCK1, SPOPL, SPRED3, SPSB3, SPTLC2, SPTSSA, SQLE, SQSTM1, SRD5A3, SRGAP1, SRGAP2C, SRP19, SRP9, SRR, SRRD, SRSF1, SRSF2, SS18L2, SSB, SSBP2, SSBP4, SSH1, SSR1, SSU72, ST3GAL5, STAG3, STAR, STARD10, STARD4, STARD9, STEAP2, STK17A, STK17B, STK36, STON1-GTF2A1L, STRC, STRIP2, STUM, STX7, SUCNR1, SULT1E1, SULT2A1, SUMO2, SUPT4H1, SUSD4, SV2B, SYAP1, SYDE1, SYDE2, SYK, SYN1, SYN2, SYNC, SYNCRIP, SYNGAP1, SYNJ2BP, SYNJ2BP-COX16, SYP, SYPL1, SYT12, SYT15, SYT16, SYTL2, SYTL4, SYTL5, SZRD1, TACC1, TAF11, TAF1D, TAF5L, TAF6L, TAMM41, TANK, TAP1, TARBP1, TAS2R13, TAS2R19, TAS2R31, TAS2R43, TATDN2, TAX1BP3, TBC1D1, TBC1D10A, TBC1D14, TBC1D8B, TBXAS1, TC2N, TCAF1, TCAF2, TCEA1, TCEAL9, TCERG1, TCF7, TDRD3, TDRD6, TEC, TECR, TECRL, TEF, TENM3, TENM4, TENT5A, TESC, TET2, TET3, TEX101, TEX261, TFEC, THAP10, THAP12, THAP5, THAP9, THEMIS, THSD7A, THUMPD1, THUMPD3, TIAM1, TIMM10, TIPARP, TIPE1, TK2, TKFC, TLCD2, TLCD4, TLR1, TLR2, TLR5, TLR7, TM4SF18, TM7SF2, TMA7, TMBIM1, TMC5, TMC8, TMCO6, TMED10, TMED7, TMEM107, TMEM115, TMEM120B, TMEM139, TMEM141, TMEM147, TMEM14B, TMEM151B, TMEM161B, TMEM170A, TMEM170B, TMEM178A, TMEM179B, TMEM18, TMEM184A, TMEM200C, TMEM201, TMEM205, TMEM217, TMEM231, TMEM250, TMEM253, TMEM256, TMEM39A, TMEM42, TMEM43, TMEM47, TMEM50B, TMEM80, TMEM87A, TMEM97, TMF1, TMIGD3, TMOD1, TMOD2, TMPRSS11D, TMSB4X, TMTC1, TMX2, TNFAIP2, TNFRSF11A, TNFRSF12A, TNFRSF25, TNNT2, TOB1, TOB2, TOMM5, TOMM6, TOX3, TP53BP1, TP53I13, TP53I3, TPSB2, TPST1, TRA2B, TRAF1, TRAF3IP2, TRAF3IP3, TRAF5, TRAM2, TRANK1, TRAPPC2, TRAPPC2L, TRAPPC6A, TRDN, TRIAP1, TRIM25, TRIM34, TRIM36, TRIM39, TRIM54, TRIM6, TRIM67, TRIM69, TRIM9, TRMT5, TRNAU1AP, TRPC1, TRPM2, TRPM3, TRPV3, TSC22D3, TSEN2, TSFM, TSGA10, TSHZ2, TSHZ3, TSNARE1, TSNAX, TSPAN12, TSPAN14, TSPAN18, TSPOAP1, TSPYL2, TSPYL6, TST, TSTD1, TTC21B, TTC28, TTC31, TTC39A, TTC39B, TTC7A, TTI2, TTK, TTYH2, TUB, TUBA4A, TUBB4A, TUFT1, TULP1, TUT1, TVP23B, TWSG1, TXLNB, TXLNG, TXN, TXNDC17, TXNDC5, TXNDC9, TXNL4B, TXNRD1, TYSND1, TYW5, UBA5, UBAP1L, UBB, UBE2D4, UBE2F, UBE2V1, UBE2W, UBE3A, UBP1, UBQLN3, UCHL3, UFC1, UNC119, UNC119B, UNC5C, UNC80, UPF3A, UQCC6, UQCRFS1, URGCP, USP3, USP49, USP53, USPL1, UTRN, VAMP1, VASH1, VAV2, VCAM1, VDAC2, VEGFB, VEGFC, VLDLR, VMA12, VMAC, VPS26C, VPS33A, VPS37B, VPS4A, VSTM4, VTI1B, VTN, VWA5B2, WARS1, WBP1, WDCP, WDFY4, WDPCP, WDR19, WDR31, WDR45, WDR74, WDR77, WDR81, WDR83OS, WHR1, WIPF3, WIPI1, WNK2, WNT5B, WSB1, WTAP, WWC1, XK, YIPF3, YPEL1, YY1AP1, YY2, ZBTB16, ZBTB26, ZBTB37, ZC3H10, ZC3H12C, ZC3H8, ZC3HC1, ZDHHC14, ZDHHC16, ZDHHC19, ZDHHC21, ZDHHC4, ZFAND1, ZFAND4, ZFAND5, ZFHX4, ZFP1, ZFP28, ZFP3, ZFP62, ZFP91, ZFPL1, ZHX3, ZIC5, ZIM2, ZMAT1, ZMAT3, ZMYM1, ZMYM6, ZNF101, ZNF12, ZNF124, ZNF141, ZNF148, ZNF174, ZNF185, ZNF19, ZNF202, ZNF205, ZNF227, ZNF230, ZNF248, ZNF250, ZNF254, ZNF275, ZNF280C, ZNF280D, ZNF282, ZNF292, ZNF320, ZNF322, ZNF334, ZNF343, ZNF346, ZNF354B, ZNF407, ZNF418, ZNF428, ZNF45, ZNF460, ZNF468, ZNF469, ZNF473, ZNF480, ZNF483, ZNF484, ZNF486, ZNF492, ZNF512, ZNF521, ZNF536, ZNF540, ZNF543, ZNF544, ZNF552, ZNF558, ZNF567, ZNF57, ZNF576, ZNF580, ZNF585B, ZNF593, ZNF626, ZNF628, ZNF653, ZNF665, ZNF671, ZNF678, ZNF680, ZNF699, ZNF700, ZNF703, ZNF708, ZNF711, ZNF714, ZNF718, ZNF736, ZNF746, ZNF761, ZNF764, ZNF765, ZNF766, ZNF771, ZNF780A, ZNF780B, ZNF785, ZNF790, ZNF792, ZNF81, ZNF814, ZNF827, ZNF829, ZNF83, ZNF831, ZNF841, ZNF846, ZNF883, ZNF91, ZNG1B, ZNHIT2, ZRANB1, ZSCAN18, ZSCAN25, ZSCAN30, ZSCAN32

Column: 41419_2026_9306_MOESM5_ESM.xlsx-Supplementary_Table_4-Unnamed_10; 41419_2026_9306_MOESM6_ESM.xlsx-Supplementary_Table_5-Unnamed_11
Genes (94): ABCA1, AGRP, AMIGO2, ANGPTL1, ANTXR2, APOC1, ARL6IP1, ATOSA, AVPR1A, BABAM2, CCNI, CDKN1C, CHGB, CHPT1, CITED2, COL3A1, CTDSP2, DAP, DDX3X, DECR1, DSTN, DYNLRB1, EEF1B2, EEF2, EIF4A2, EIF4EBP2, FABP4, FADS1, FGG, FOXP1, FTH1, G0S2, GASK1B, GBP2, GJA1, GNAI1, GSTA1, GTF2H5, HK2, HPGD, HSD17B11, HSPB6, IMMP2L, KIF1B, LRRN3, MAP2K4, MAP3K5, MEIS1, MMP14, MT-ND3, MTFR1, MXI1, MYZAP, NDRG4, NPTX2, NRCAM, NUPR1, P4HA1, PAM, PDK4, PEBP1, PLEKHA5, PLXDC2, PRKAR2B, PRKCA, PRLR, PSD3, PTEN, RBBP7, RBP4, RHOBTB3, ROBO3, SDHA, SEC14L1, SETD5, SLC1A4, SLC38A2, SLC40A1, SMIM14, STARD10, SYNE1, THRSP, TNFSF10, TOMM7, TSPAN12, TXNIP, UCP1, UQCRB, USP9X, VASH1, YBX1, ZBTB16, ZDHHC2, ZEB2
